Gene lists read by software from the paper's tables and supplementary files (Rummagene). Names were converted to human gene symbols, whatever the organism studied; row order is not kept.

Genes (6): CYBB, GAPDH, NDUFA8, NDUFB6, NDUFS8, NOX4
Column: ADVS-12-2411987-s001.pdf-1-Unnamed_0

Paper: PMC12061314
